Paper: PMC3557294 (part 1 of 2)
Gene lists read by software from the paper's tables and supplementary files (Rummagene). Names were converted to human gene symbols, whatever the organism studied; row order is not kept.

Column: pone.0054613.s009.xls-Sheet1-Table_S6_Information_on_primers_used_in_this_manuscript
Caption: the PCR reactions were designed to surround the known ERE’s and are listed in **Table S6**  Information on primers used in this manuscript. (XLS)  Click here for additional data file
Genes (20): ABCG1, ANKRD33, CAB39, COPS2, COQ8A, CSNK1A1, GNL3, HTRA2, KLF5, MBNL2, MRTO4, NBEA, PKIB, PTGES, SPINK4, SREK1, SRM, TOPBP1, TUBA3D, ZNF354A

Column: pone.0054613.s005.xls-Sheet1-Unnamed_1
Caption: estrogen-mediated expression levels of 28 genes. A list of these genes is provided in **Table S2**  Genes determined to be significantly altered by the addition of an anti-estrogen+estrogen relative to estrogen treatment alone. (XLS)  Click here for additional data file
Genes (249): ABCA3, ABCC3, ABCE1, ACSL3, ADM, ADORA1, AGR3, AKAP11, ANG, ANKRD12, ANKRD33, ANXA9, ARFGEF1, ARL16, ASAP3, ASCL1, ASPM, ATOSA, ATP11C, ATP5F1D, ATP6V0A4, B4GALT1, CA2, CACNA1I, CALCR, CAMSAP2, CAPN13, CAPN5, CAV1, CAV2, CCN2, CCNL1, CD44, CD63, CDH26, CENPQ, CEP350, CGGBP1, CHD9, CLDN9, CTNNAL1, CTSD, CTSH, CXCL12, CYP1B1, CYP24A1, CYP26B1, DCAF11, DCAF6, DCPH1, DDIT4, DEPTOR, DHRS13, DNAJC12, DPP7, DYNLT3, EFNA1, EGFL7, EGR1, EGR3, ELOVL2, EPAS1, FCRLB, FGD3, FHIP2A, FOS, GASK1B, GCA, GDPD3, GFRA1, GMNN, GPBP1, GRAMD1A, GREB1, GRHL3, GRIN3B, H2AC17, H2AJ, HERC5, HEY2, HIGD1A, HILPDA, HPRT1, HS3ST3A1, HSPB8, IER3, IGFBP3, IGSF1, ITGAV, ITPRID2, IVNS1ABP, JAK1, KCNF1, KCNK6, KIF5B, KLF4, KLK3, KRT13, LRRFIP2, LYAR, MACROD1, MAL2, MANEAL, MAP3K20, MAPK6, MB, MBNL2, MCM10, MESP1, METAP2, MGP, MIF4GD, MKLN1, MPST, MSMO1, MSX2, MTX3, MUC5AC, MXD4, MYB, MYC, MYOF, NAV2, NBEA, NCK1, NCKAP1, NECAB1, NKTR, NPEPPS, NRP1, NUDT13, NXNL2, OLFM1, OR1D4, OSGIN1, P2RX2, PCDH7, PCP4, PCSK6, PEX11G, PGR, PHLDA1, PITX1, PKIB, PLA2G10, PLK4, PLOD2, PMAIP1, PNN, PPFIBP2, PPP1R3C, PRICKLE1, PRICKLE2, PRSS23, PRSS8, PTBP3, PTGES, PUM2, PUM3, RAB31, RABEP1, RAMP3, RBBP8, REEP6, RERG, RFC3, RGS22, RHOBTB1, RO60, RPAP3, RPL22L1, RPRM, RPS6KB1, RPSA, RRM2, RRM2B, RTN2, SALL4, SCNN1A, SELENON, SERPINA3, SERPINA5, SFXN2, SGK1, SGK3, SLC12A2, SLC25A10, SLC25A24, SLC27A3, SLC2A1, SLC39A6, SLC50A1, SLC6A9, SLC9A2, SLTM, SMC3, SMC4, SMG1, SMN1, SP3, SPDL1, SPINK4, SPOCK1, ST3GAL1, ST6GALNAC6, STARD10, STC2, STK40, SYBU, SYCP2, SYTL4, TBC1D2, TBK1, TGFA, TGFB3, TGIF2, THBS1, THBS3, THOC1, THSD4, TIPARP, TIPIN, TM4SF1, TMC5, TMEM120B, TMEM150A, TMEM164, TMEM181, TMEM191B, TMEM26, TMEM45B, TMEM64, TMPO, TPD52L1, TRIM33, TRIP11, TRMT1L, TSC22D3, TSKU, TTC3, TUBA3D, UFM1, UPK1A, VAMP5, WASL, WNT7B, XPOT, ZNF273, ZNF467

Column: pone.0054613.s004.xls-Sheet1-Unnamed_1
Caption: endoxifen and ICI respectively (Figure 2B). A list of these genes is provided in **Table S1**  Genes determined to be significantly regulated by 24 hour treatments with E2 (10 nM) alone, or in combination with 100 nM concentrations of 4HT, endoxifen or ICI relative to vehicle controls. (XLS)  Click here for additional data file
Genes (1321): ABCB9, ABCC3, ABCE1, ABCG1, ABHD11, ABHD14A, ABHD17B, ABHD8, ABTB1, ACADS, ACAT1, ACO2, ACOT11, ACOT8, ACOX3, ACTA2, ACTG2, ACTL6A, ADAM15, ADAP1, ADAT1, ADCK2, ADCY1, ADM, ADORA1, ADPRHL1, ADPRS, AGPAT2, AGR2, AGR3, AGTRAP, AHNAK, AIP, AKR7A3, ALDH3A1, ALDH3A2, ALDH3B1, ALDH3B2, ALDH4A1, ALG8, ALKBH7, AMD1, AMMECR1, ANG, ANGPTL4, ANKRD33, ANLN, ANXA9, AP1S2, AP4E1, APBA3, APEH, APH1A, APIP, APOBEC3B, APOD, ARF5, ARFGAP2, ARFGEF1, ARHGAP19, ARHGAP35, ARHGAP45, ARL16, ARL6IP6, ARPC4, ARRB1, ASAP3, ASB6, ASCL1, ASIC1, ASPSCR1, ATAD2, ATG2A, ATP2A2, ATP2A3, ATP2B4, ATP2C2, ATP5F1D, ATP6V0A4, ATP6V0B, ATP6V0C, ATP6V0D1, ATP6V0E2, ATXN1, AUP1, AZIN1, B3GALNT1, B3GALT4, B4GALT1, B9D1, BAD, BAG6, BAIAP2, BAK1, BAMBI, BARD1, BATF, BAZ1A, BCAS3, BCAS4, BCAT2, BCKDHA, BCL2L1, BCL3, BCL7C, BICRA, BIK, BLMH, BMF, BMP5, BNIP3, BRCA1, BRD7, BRI3, BRI3BP, BRIX1, BTG2, BTG3, BUB3, CA12, CA2, CA5B, CACNA1H, CACNA1I, CACNB3, CACNG1, CACYBP, CADM1, CALCOCO1, CALCR, CALHM3, CALML5, CAP2, CAPN1, CAPN13, CAPN5, CAPN9, CAPNS1, CAPS, CASP8, CASP9, CATSPER2, CAV1, CAV2, CBX1, CBX3, CBX6, CCDC106, CCDC117, CCDC14, CCDC34, CCDC71, CCN2, CCND1, CCNE2, CCNL1, CCNYL1, CCP110, CCT2, CCT6A, CCT8, CD151, CD44, CD58, CD68, CD99L2, CDC25A, CDCA7, CDCA7L, CDH1, CDH26, CDK2, CDK2AP2, CDK5, CDK5RAP2, CDV3, CEBPG, CELSR2, CEMIP2, CENPH, CEP55, CERCAM, CERS2, CERS4, CHCHD5, CHEK1, CHEK2, CHMP6, CHRNA5, CHST12, CIB1, CIPC, CITED4, CKMT1A, CKMT1B, CLDN3, CLDN7, CLDN9, CLDND1, CLIC3, CLN3, CLPP, CMTM4, CNBP, CNFN, CNN2, CNOT8, COBLL1, COIL, COL9A2, COMT, COMTD1, COPE, COPS3, COPS5, COQ10B, COQ2, COQ8A, CORO1B, CORO2A, CPNE1, CRACR2B, CRB3, CRELD1, CRIP1, CRIP2, CRY2, CSE1L, CSNK1A1, CSRNP1, CSTF3, CTDSP1, CTNNAL1, CTPS1, CTSD, CTSF, CTSH, CUEDC2, CUTC, CXCL12, CYBA, CYFIP2, CYP1B1, CYP24A1, CYP26B1, DAB2, DBN1, DBNDD1, DBP, DCLRE1B, DCTN3, DCXR, DDIT4, DDX10, DDX21, DDX3X, DDX5, DDX50, DECR2, DEGS2, DENND6A, DENND6B, DEPTOR, DESI2, DGAT1, DGCR6, DHCR24, DHFR, DHRS1, DHRS3, DHTKD1, DHX30, DHX32, DHX33, DHX9, DIPK1B, DKC1, DLGAP5, DMAC2, DMAP1, DMTN, DNAJA1, DNAJB11, DNAJB6, DNAJC9, DNM2, DONSON, DPM3, DPP3, DPP7, DPY19L1, DPYSL2, DSCC1, DSN1, DTX2, DUSP1, DUSP23, DUSP5, DUT, DYNLT3, DYRK1A, DYRK1B, E2F6, E2F7, ECH1, ECSIT, EEF1D, EFNA1, EGFL7, EGR3, EID2B, EIF3F, EIF3G, EIF4E3, EIF4G2, EIF6, ELF1, ELF3, ELMO3, ELMOD3, ELOF1, ELOVL2, ELOVL5, ELP2, EML3, ENDOG, EPAS1, EPHX1, EPN3, ERBB2, ERBB3, ERCC1, ERCC6L, ERF, ERGIC3, ERI3, EVI5L, EXO1, EXOSC3, EXOSC4, EXOSC9, EZH2, FABP5, FAH, FAHD2A, FAHD2B, FAM110A, FAM110B, FAM111A, FAM20B, FAM20C, FAM3A, FAM43A, FAM53B, FAM89B, FANCD2, FANCI, FASTK, FBXL15, FBXO2, FBXO32, FBXO6, FBXW5, FBXW9, FCSK, FDX2, FEN1, FEZ1, FGD3, FHL2, FIBP, FIGNL1, FIP1L1, FIS1, FKBP4, FKBP5, FLOT1, FOS, FOXC1, FOXD2, FUBP3, FUT4, FUT8, FZD2, G3BP1, G3BP2, G6PC3, GAA, GABARAP, GALNT4, GALT, GAMT, GART, GCA, GCAT, GCHFR, GDF15, GDPD3, GFPT1, GFUS, GIPC1, GLO1, GLYR1, GMIP, GMNN, GNB2, GNL3, GOLT1A, GPAA1, GPATCH4, GPR137, GPR37L1, GPR68, GPRC5C, GPS1, GPSM2, GPX3, GRAMD1A, GRB14, GRB7, GREB1, GRHL3, GRIN3B, GRINA, GRM4, GRN, GSE1, GSTM1, GSTT1, GSTZ1, GTF3A, GTPBP6, GUK1, H1-10, H1-2, H2AC17, H2AC18, H2AC20, H2AC21, H2AC25, H2AC8, H3C8, H4C11, H4C12, HACD2, HACL2, HAGHL, HCAR1, HCFC1R1, HCST, HDDC2, HDHD3, HELLS, HELZ2, HERC5, HEXB, HEXIM2, HEY2, HIF1A, HIGD1A, HILPDA, HLA-A, HLA-DMA, HLA-DRB1, HLA-E, HMGB1, HMGB2, HMGCR, HMGCS1, HNRNPA1, HNRNPA3, HNRNPH1, HPRT1, HS1BP3, HS3ST3A1, HSD17B1, HSD17B8, HSD3B7, HSH2D, HSP90AA1, HSP90AB1, HSP90B1, HSPA12A, HSPA9, HSPB8, HSPD1, HSPH1, HYI, IARS1, ICAM3, ID1, ID3, IDH3G, IDI1, IDO2, IER3, IER5L, IFI27L2, IFI6, IFT140, IGDCC3, IGF1R, IGFBP2, IGFBP3, IGFBP4, IGSF1, IL16, IL17RB, IL17RC, INO80B, INPP5J, INPPL1, INSIG1, IQCB1, IRF9, IRS2, IRX2, ISG15, ITGA2, ITGA3, ITGA6, ITPRID2, IWS1, JAK1, JARID2, JUNB, KAZALD1, KBTBD11, KCNF1, KCNK12, KCNK6, KIF1B, KIF20B, KIF21A, KIF23, KIF2A, KIF4A, KLF10, KLF11, KLF4, KLF5, KLF6, KLF8, KLHDC8B, KLK3, KMT5B, KNTC1, KPNA2, KPNB1, KRT13, KRT18, KRT4, KRT7, KRT80, KRT81, KRT83, KRT86, LAMB2, LAMP2, LAP3, LAPTM4B, LDHA, LDHD, LDLRAD3, LDOC1, LGALS1, LGALS3BP, LHPP, LIN37, LMBR1, LMCD1, LMTK3, LNX2, LONRF2, LPCAT1, LPCAT3, LRCH4, LRFN3, LRIG1, LRP10, LRP3, LRP8, LRR1, LRRC26, LRRC41, LRRC56, LRRC8E, LRRFIP2, LTBP3, LTBP4, LTBR, LTV1, LY6E, LYAR, MACF1, MACROD1, MAD2L1, MAF1, MAGED1, MAN1B1, MAN2A1, MAN2B1, MAP3K11, MAP3K14, MAP3K2, MAP3K20, MAPK3, MAST4, MASTL, MB, MBNL2, MCL1, MCM10, MCM3, MCM4, MCM6, MED16, MED25, MELK, MESP1, METRN, METRNL, METTL27, MGAT4B, MGP, MINDY1, MIS12, MIS18A, MKNK2, MLST8, MMEL1, MND1, MOCS1, MORN2, MOSPD3, MPND, MPST, MREG, MRPL11, MRPL12, MRPL19, MRPL23, MRPL28, MRPL38, MRPL4, MRPL41, MRPL43, MRPL52, MRPL54, MRPL55, MRPS12, MRPS18A, MSH6, MSMO1, MSRB1, MSX2, MTDH, MTHFD2, MTPN, MTSS1, MTX1, MUC1, MUC20, MUCL1, MVB12A, MVP, MXD1, MXD4, MYB, MYC, MYH14, MYL5, MYO1C, MYOF, MZF1, NAA38, NAE1, NAP1L1, NAPRT, NASP, NAV2, NBEA, NBEAL2, NBN, NBPF1, NBPF11, NBPF4, NCAPG, NCAPG2, NCAPH, NCBP1, NCBP2, NCKAP1, NCKAP5, NCKAP5L, NDUFA11, NDUFAF2, NDUFB6, NDUFB7, NDUFS7, NDUFV1, NEIL2, NELFB, NELFE, NEMP1, NENF, NET1, NETO2, NEU1, NFE2L3, NIBAN2, NICN1, NINJ1, NIP7, NKX3-2, NME1, NME3, NOL3, NOLC1, NOP16, NOP56, NOP58, NOSIP, NPDC1, NPEPL1, NPRL2, NPSR1, NR1H2, NR1H3, NRCAM, NRDC, NRIP1, NT5C2, NT5C3A, NT5DC3, NTHL1, NUBP2, NUCLEOLIN, NUDCD2, NUDT14, NUDT16L1, NUDT18, NUDT21, NUDT22, NUP107, NUP153, NUP155, NUP160, NUP205, NUP43, NUSAP1, NXNL2, OCEL1, OGFOD1, OGFR, OLFM1, OPLAH, OPN3, OPRL1, ORAI3, ORC6, ORMDL1, OSBPL7, OSGIN1, OTUB1, OXSR1, P2RX2, P2RX4, P2RY2, PACS1, PACSIN1, PAICS, PAK1IP1, PAK4, PALM, PANX2, PAOX, PAPSS2, PARD6A, PARP10, PARP2, PBK, PCDH7, PCGF2, PCLAF, PCNA, PCNT, PCP4, PCSK1N, PCSK6, PDCD5, PDLIM1, PDPK1, PDS5A, PDSS1, PEX11G, PEX16, PGAP3, PGAP6, PGLS, PGR, PGRMC1, PHB2, PHKG2, PHLDA3, PHLPP2, PHPT1, PIGQ, PIGW, PIK3IP1, PITPNM1, PKIB, PKN1, PLA2G10, PLAC1, PLD3, PLEKHF1, PLEKHM1, PLIN3, PLK1, PLK4, PLLP, PLOD2, PLPP2, PLPPR2, PLXNB2, PM20D2, PMAIP1, PMEL, PMM1, PNCK, PNKP, PNPLA2, PNPLA6, PNPLA7, POC1B, PODXL, POLQ, POLRMT, POMGNT1, POR, POU3F1, PPAT, PPFIA1, PPM1M, PPP1CA, PPP1R3C, PPP2R2A, PPP2R2C, PPP2R5A, PPP4R3A, PPP6R2, PRC1, PRDM4, PRICKLE1, PRICKLE2, PRIM1, PRKCD, PRKCQ, PRKCSH, PRKCZ, PRKDC, PRMT3, PRNP, PROM2, PRPH, PRR7, PRRG2, PRRT3, PRSS23, PRSS8, PSCA, PSD4, PSMA1, PSMC1, PSMC2, PSMC3IP, PSMD1, PSMD10, PSMD12, PSME4, PSMG1, PTBP3, PTDSS2, PTGER4, PTGES, PTGES2, PTGES3, PTGFRN, PTK6, PTMS, PTOV1, PTPA, PTPRU, PUM3, PURB, PUS7, PWWP2B, PYCARD, QPRT, QTRT2, RAB1B, RAB25, RAB26, RAB31, RAB43, RABAC1, RABEP1, RAD51C, RAET1G, RAMP3, RAP1GAP, RAPGEFL1, RARS1, RASD1, RASL10A, RBBP8, RBCK1, RBM15, RBM24, RBP7, REEP6, RERG, RFC4, RFNG, RFTN1, RFWD3, RFXANK, RGL1, RGS22, RHBDD2, RHOBTB1, RHOBTB3, RHOC, RHOF, RHOG, RIMS3, RIPK1, RIPK4, RIT1, RMI1, RMND5B, RND3, RNF144B, RNF145, RNF181, RNF31, RNF5, RO60, ROGDI, RORC, RPE, RPL36A, RPL6, RPL7L1, RPLP1, RPP25L, RPP40, RPRM, RPS24, RPS6KB2, RPS9, RPUSD1, RPUSD3, RRAS, RRM2, RRP7A, RRS1, RSL1D1, RSPO3, RSRC1, RSU1, RTL8A, RTN2, RTN4, RUNX1, S100A11, S100A16, S100P, SAAL1, SACK1A, SAFB, SALL4, SBDS, SCAND1, SCAP, SCNN1A, SCO2, SCYL1, SDF4, SDHAF3, SDK2, SDSL, SEH1L, SELENBP1, SELENOI, SELENOM, SELENOW, SEMA3A, SEMA3C, SEMA3F, SEPHS1, SERHL2, SERPINA3, SERTAD3, SET, SF3A2, SF3B1, SFPQ, SFTPD, SFXN2, SGF29, SGK1, SGK3, SGO1, SH3BGRL3, SH3GL1, SH3RF2, SHISA2, SHISA5, SHPK, SIDT2, SIGIRR, SIL1, SIPA1, SIPA1L2, SIRT2, SKIC2, SKP2, SLBP, SLC15A3, SLC16A3, SLC20A1, SLC22A17, SLC22A4, SLC22A5, SLC25A1, SLC25A10, SLC25A15, SLC25A23, SLC25A24, SLC27A1, SLC27A2, SLC29A2, SLC29A3, SLC2A6, SLC33A2, SLC35C1, SLC35H1, SLC37A3, SLC39A1, SLC39A6, SLC41A3, SLC43A2, SLC47A1, SLC50A1, SLC67A1, SLC6A9, SLC71A2, SLC7A1, SLC7A2, SLC7A5, SLC9A2, SLC9D1, SLTM, SMARCC1, SMARCD3, SMC4, SMPD2, SMS, SNRPA1, SNX17, SNX21, SNX24, SORBS3, SOX18, SPAG4, SPATA20, SPATA2L, SPC25, SPDEF, SPDL1, SPHK2, SPINK4, SPIRE2, SPNS1, SPOCK1, SPRED1, SPRY1, SPRYD3, SPRYD4, SPSB3, SQLE, SQSTM1, SRM, SRP54, SRPK1, SRSF1, SRSF7, SSH3, SSR4, ST3GAL1, ST3GAL4, ST8SIA4, STAP2, STARD10, STC1, STC2, STIL, STMN1, STX10, STX3, STX5, STXBP2, SULF2, SULT2B1, SUN1, SUN2, SUOX, SUPT16H, SURF1, SVIL, SYAP1, SYBU, SYNCRIP, SYNDIG1, SYNE2, SYTL1, SYTL4, TADA3, TAF10, TAF5, TAF6L, TAP1, TARBP2, TARS1, TAS2R38, TBC1D2, TCEA2, TCP1, TDG, TDP1, TECR, TENT5B, TENT5C, TESC, TFDP1, TFPI, TFPI2, TFPT, TFRC, TGFA, TGFB3, THBS1, TIA1, TICAM1, TINF2, TIPARP, TIPIN, TJP1, TJP3, TLCD1, TLE2, TLE5, TLE6, TLK2, TM7SF2, TMC4, TMC6, TMCO6, TMED10, TMED2, TMEM101, TMEM120A, TMEM120B, TMEM125, TMEM132A, TMEM134, TMEM141, TMEM150A, TMEM160, TMEM164, TMEM175, TMEM181, TMEM191B, TMEM205, TMEM209, TMEM26, TMEM42, TMEM53, TMEM64, TMEM9, TMEM91, TMPO, TMUB1, TNFRSF12A, TNFRSF1A, TNS3, TOM1, TOM1L2, TOMM20, TOP1MT, TOP2A, TOPBP1, TPD52L1, TPM1, TPR, TPRA1, TRADD, TRAF7, TRAPPC5, TRAPPC9, TRERF1, TRIM37, TRIP13, TRPM4, TSC22D3, TSC22D4, TSPAN4, TSPO, TTF2, TTL, TUBA3D, TUBB6, TUBGCP5, TWF2, TXNRD1, TYMS, UBA1, UBE2L6, UBE2T, UBE3C, UBL7, UBR5, UBTD1, UBXN6, UCHL3, UCHL5, UCP2, UFSP1, UGCG, UHRF1, UNC45A, UNC93B1, UNG, UPK1A, UPK2, UPK3B, URM1, UROD, USF1, USP11, UTP18, VAMP5, VARS2, VEGFB, VEZF1, VPS11, VPS18, VPS28, VPS37D, VPS72, VRK1, VRK3, WBP1, WDR12, WDR13, WDR18, WDR25, WNT2B, WNT3A, WNT4, WNT7B, XAB2, XBP1, XPO1, XPOT, YBX1, YEATS2, YIF1B, YIPF1, YIPF2, YIPF3, YME1L1, YPEL3, YWHAG, YWHAZ, ZBED4, ZBTB45, ZDHHC12, ZFP91, ZFPL1, ZFPM1, ZFYVE21, ZMAT3, ZMAT5, ZNF106, ZNF213, ZNF280C, ZNF282, ZNF296, ZNF354A, ZNF358, ZNF385A, ZNF446, ZNF467, ZNF524, ZNF581, ZNF593, ZNF668, ZNF687, ZNF688, ZNHIT1, ZNHIT2, ZNRD2, ZP3, ZSCAN1, ZSWIM3, ZWILCH, ZWINT, ZYX

Column: pone.0054613.s007.xls-Sheet1-Unnamed_1
Caption: between the three compounds (Figure 5B). A list of these genes is provided in **Table S4**  Genes determined to be significantly regulated by 24 hour treatments with 100 nM concentrations of 4HT, endoxifen or ICI relative to vehicle controls. (XLS)  Click here for additional data file
Genes (179): A4GALT, ABAT, ABCA1, ACOX2, ADCY1, ADORA1, AGR3, ANG, ANKRD50, ARMCX6, ASCL1, BIK, BOLA2, BRIX1, BTG2, C19orf33, C1QTNF6, C6orf141, CA12, CA2, CA5B, CALCR, CAPZA2, CASP9, CAV1, CBLN3, CBX6, CD44, CDCA7, CELSR2, CERS2, CHRNA5, CMSS1, COMMD8, CSRNP1, CTPS1, DDX21, DENND1B, DEPTOR, DNAJC30, DNAJC9, DOCK11, E2F7, ECI1, EFNA1, EIF2B5, ELOVL2, ENTREP1, FANCI, FHIP2A, FHL2, FOS, FOXN3, GDPD3, GFRA1, GLA, GMFB, GRAMD1A, GREB1, HERC5, HEY2, HILPDA, HLA-DRB1, HS3ST3A1, HSPB8, IER3, IGDCC3, IGFBP3, IGFBP4, IGSF1, IL17RB, IRX2, ITGAV, KCNF1, KLHL24, KLK11, KLK3, KRT13, LDAF1, LFNG, LNPK, LRP8, LYAR, MARCHF6, MARCHF7, MCEE, MCM10, MCM4, MCM6, MGP, MTSS1, MXD4, MYB, MYC, MYOF, NDUFS2, NEDD4, NT5C2, OLFM1, ORC6, OSGIN1, PAICS, PCLAF, PCP4, PDE8B, PDSS1, PDZK1, PEX11A, PEX11G, PGR, PHLDA1, PIAS4, PKIB, PLA2G10, POLE2, POLR2J3, PRSS23, PSCA, PTGER4, PUS1, PUS7, RAB31, RABEPK, RACK1, RAD21, RAMP3, RAPGEFL1, RARA, RASA3, RASGRP1, RASSF2, RDX, RERG, RNF150, RNF151, RPL10A, RPP40, RPS29, RRM2, RUBCNL, SELENBP1, SERPINA3, SERPINA5, SF3B1, SGK3, SH3BGRL, SLC12A2, SLC16A3, SLC25A19, SLC25A24, SLC6A14, SLC7A5, SOX2, SOX3, SPRY1, SREBF2, STAG2, STC1, STC2, SUMF2, SUSD2, SUSD3, SYTL4, TGFA, TLN2, TMEM120B, TMEM26, TOP2B, TPD52L1, TRAF3IP2, TSEN2, TSPO, TXNRD1, UPK1A, VAMP5, WDR1, XBP1, YY1, ZNF703

Column: pone.0054613.s008.xls-Sheet1-Unnamed_1
Caption: all three endoxifen concentrations (Figure 6A). A list of these genes is provided in **Table S5**  Genes determined to be significantly regulated by the addition of various endoxifen concentrations relative to cells treated with estrogen (10 nM), tamoxifen (300 nM), NDT (700 nM) and 4HT (7 nM) alone. (XLS)  Click here for additional data file
Genes (1852): AASDHPPT, ABAT, ABCC3, ABCD3, ABCE1, ABCG1, ABHD8, ABLIM3, ABRAXAS2, ABTB3, ACAD11, ACADM, ACADS, ACAP2, ACBD3, ACBD5, ACOT11, ACOT7, ACOX3, ACSL3, ACSS1, ACTR2, ACTR3, ACTR6, ADAM10, ADAMTS4, ADGRG6, ADGRL1, ADI1, ADORA1, ADPRHL1, ADSS2, AFMID, AFTPH, AGGF1, AGL, AGPAT2, AGTPBP1, AHCTF1, AHI1, AK3, AKAP11, ALCAM, ALDH3A1, ALDH3B1, ALDH3B2, ALDH5A1, ALG13, ALG5, ALG6, ALKBH7, AMD1, AMMECR1, AMY1A, ANAPC13, ANAPC4, ANG, ANGEL2, ANK3, ANKMY2, ANKRD39, ANKRD46, ANKRD50, ANLN, ANXA1, ANXA9, AP3B1, AP3M1, AP4E1, APAF1, API5, APOBEC3B, APPBP2, AQR, ARFGEF1, ARFIP1, ARHGAP12, ARHGAP21, ARID2, ARID4A, ARID4B, ARL4A, ARL5A, ARL6IP1, ARL8B, ARMC8, ARPC1B, ARPP19, ARRB1, ARRDC1, ARRDC3, ARRDC4, ARV1, ASAP3, ASB9, ASCC3, ASCL1, ASF1A, ASF1B, ASIC1, ASNSD1, ASPM, ASXL2, ATAD1, ATAD2, ATF1, ATG12, ATG2A, ATG5, ATG9A, ATL2, ATM, ATMIN, ATOSA, ATP11B, ATP11C, ATP1B1, ATP2B1, ATP2C1, ATP2C2, ATP6AP2, ATP6V0A4, ATP6V0B, ATP6V1C1, ATP6V1D, ATXN1, ATXN3, AZI2, AZIN1, B3GALNT1, B3GALT4, B4GALT1, B9D2, BAD, BAG6, BAMBI, BARD1, BATF, BAZ1A, BAZ2B, BBS10, BBX, BCAS2, BCAS3, BCAS4, BCCIP, BCL2L1, BCLAF1, BCO1, BCR, BIK, BIRC2, BIRC6, BIVM, BLM, BLOC1S5, BLOC1S6, BMF, BMI1, BMP5, BMPR1A, BMPR2, BMS1, BNIP2, BNIP3L, BOLA2, BRCA1, BRIX1, BRMS1L, BTAF1, BTBD1, BTBD10, BTG2, BUB3, BZW1, C2CD5, C5, CA12, CA2, CA5B, CAB39, CACNG1, CAD, CADM1, CALCR, CALM2, CAMSAP2, CAND1, CAP2, CAPN5, CAPN7, CAPN9, CAPNS1, CAPRIN1, CAPZA1, CAPZA2, CARS1, CASP9, CAST, CAV1, CAV2, CBFB, CBLN3, CBX3, CCAR1, CCDC138, CCDC14, CCDC47, CCN2, CCNC, CCNE2, CCNG1, CCNH, CCNL1, CCNT2, CCP110, CCPG1, CCT6A, CCT8, CD164, CD276, CD36, CD44, CD46, CD47, CD55, CD58, CDC40, CDC42SE2, CDC50A, CDC5L, CDC7, CDCA7, CDK11A, CDK5, CDK9, CDKN1B, CDKN3, CDV3, CEBPG, CEBPZ, CELSR1, CEMIP2, CENPI, CENPK, CENPM, CENPN, CENPU, CEP120, CEP135, CEP152, CEP192, CEP350, CEP44, CEP55, CEP63, CEP95, CERCAM, CERS6, CERT1, CETN2, CFAP74, CGGBP1, CHD1, CHD6, CHD9, CHEK1, CHKB, CHM, CHMP2A, CHMP6, CHORDC1, CHRNA5, CHST3, CHUK, CHURC1, CKAP2, CKAP2L, CKAP5, CKMT1B, CLASP2, CLCC1, CLCN3, CLDN12, CLDN4, CLDN9, CLDND1, CLEC2D, CLIC4, CLINT1, CLIP1, CLK1, CLN3, CLPP, CLPX, CLSTN1, CLTC, CMKLR2, CMPK1, CNOT6, CNOT7, COBLL1, COG3, COG6, COL9A2, COMMD10, COMMD9, COPB1, COPB2, COPS2, COQ10B, CORO2A, COX15, CPAP, CPD, CPNE1, CPNE3, CPSF2, CRB3, CRBN, CRIP1, CRIPT, CRK, CRYZ, CSE1L, CSNK1G3, CSPP1, CSTF3, CTDSPL2, CTHRC1, CTNNAL1, CTR9, CTSH, CTTNBP2NL, CUL2, CUL4B, CUL5, CWC15, CWC27, CWF19L2, CXCL12, CYB561A3, CYB5R1, CYB5R4, CYFIP2, CYP1B1, CYP24A1, CYP26B1, CYP51A1, CYRIB, DAAM1, DAB2, DARS1, DBP, DBT, DCAF13, DCBLD2, DCLRE1A, DCP2, DCTN6, DCUN1D4, DDAH1, DDIT4, DDX1, DDX10, DDX17, DDX18, DDX21, DDX3X, DDX46, DDX5, DDX50, DEF8, DEK, DENND10, DENND4A, DENND4C, DEPDC1, DEPDC1B, DEPTOR, DESI2, DHCR24, DHPS, DHRS3, DHX15, DHX29, DHX36, DHX40, DHX9, DIAPH3, DICER1, DIO1, DIPK1B, DKK1, DLD, DLGAP5, DLK2, DMC1, DMTF1, DMXL1, DNA2, DNAAF1, DNAJA1, DNAJB9, DNAJC10, DNAJC13, DNAJC15, DNM1L, DNM2, DOCK7, DONSON, DOP1A, DPM1, DPM2, DPP8, DPY19L1, DPY19L3, DPY19L4, DR1, DSP, DTL, DTWD1, DUS4L, DUSP11, DUT, DYNC1I2, DYNC1LI2, DYNC2LI1, DYNLT3, DYRK1B, DYRK2, E2F7, ECH1, ECHDC1, ECI1, ECT2, EED, EEF1B2, EEF1E1, EEIG2, EFEMP1, EFNA1, EFR3A, EHBP1, EIF1AX, EIF2A, EIF2AK2, EIF2S1, EIF3A, EIF3E, EIF3J, EIF3M, EIF4A2, EIF4E, EIF4E2, EIF4G2, EIF5, ELF3, ELOF1, ELOVL2, ELOVL6, ELOVL7, EML4, ENPP4, EPAS1, EPCAM, EPHB3, EPHX1, EPM2AIP1, EPN3, EPRS1, EPS15, EPS8, ERBB2, ERBB3, ERCC5, ERCC6L, ERGIC2, ERO1A, ERP27, ESCO2, ETF1, ETNK2, EXO1, EXOC1, EXOC8, EXOSC8, EXOSC9, EYA2, F11R, F8A1, FAM110A, FAM110B, FAM111A, FAM117B, FAM133B, FAM43A, FANCI, FASTKD2, FASTKD3, FBLN1, FBXL15, FBXL3, FBXO2, FBXO28, FBXO3, FBXO30, FBXO32, FBXO38, FBXO5, FCAR, FCHO2, FEM1C, FERMT2, FEZ1, FGD3, FIGNL1, FKBP14, FKBP2, FKBP3, FKBP5, FKBP9, FLOT1, FLRT3, FNBP1L, FNBP4, FNDC3A, FOS, FOXC1, FOXD2, FOXN2, FREM2, FRG1, FRMD6, FRYL, FUT4, FXR1, FXYD3, FYTTD1, FZD2, FZD5, FZD6, G3BP2, G6PC3, GAA, GABARAP, GABARAPL2, GABBR2, GABPA, GALNT1, GALNT10, GALNT4, GALT, GAMT, GAS2L3, GCA, GCNT1, GDF15, GDPD3, GEN1, GET1, GFM1, GFRA4, GGH, GGNBP2, GGPS1, GLCE, GLMN, GLO1, GMCL1, GMFB, GMNN, GNA13, GNAI3, GNB1L, GNG12, GNL2, GNL3, GNL3L, GNPTAB, GOLGA8B, GOLM2, GOLT1A, GOLT1B, GPAM, GPBP1, GPBP1L1, GPD2, GPI, GPR108, GPR137C, GPR180, GPR37L1, GPR68, GPRIN1, GPSM2, GRAMD1A, GRB14, GRB7, GREB1, GRHL3, GRM4, GRN, GRPEL2, GRSF1, GSTT1, GTF2F2, GTF2H1, GTF2H3, GTPBP4, GUF1, H2AJ, H4C11, HACD2, HACL2, HAT1, HAUS1, HCAR1, HCFC2, HDAC2, HDGFL3, HEATR1, HECA, HECTD1, HELLS, HERC4, HERC5, HERC6, HEXIM2, HEY2, HEYL, HFE, HIBCH, HIF1A, HIGD1A, HILPDA, HLA-DMA, HLA-DRB1, HLA-DRB3, HLA-DRB4, HLA-DRB5, HLTF, HMCN1, HMGB1, HMGB2, HMGCL, HMGCLL1, HMGCR, HMGCS1, HMGN1, HMMR, HNRNPA2B1, HNRNPH1, HNRNPH2, HNRNPH3, HNRNPR, HOOK1, HPRT1, HPS3, HS1BP3, HS2ST1, HSD17B7, HSD3B7, HSDL1, HSDL2, HSF1, HSF2, HSP90AA1, HSP90B1, HSPA14, HSPA4, HSPA4L, HSPB8, HSPD1, HSPH1, HTRA2, IARS2, IBTK, ICE1, ID1, IDE, IDI1, IDS, IER3, IER3IP1, IFI27, IFIH1, IFRD1, IFT74, IGFBP3, IGFBP4, IGSF1, IL17RB, ILK, IMPA1, ING3, INPP4B, INPP5J, INSIG2, INTS2, INTS6, INTS8, IPO11, IPO7, IQGAP1, IRAK4, IREB2, IRX2, ISG15, ITCH, ITGA2, ITGAV, ITGB1, ITPA, ITPRID2, IVNS1ABP, JAK2, JMJD1C, KAT6B, KBTBD2, KCNF1, KCNIP3, KCNK6, KCTD3, KCTD9, KDM3A, KHSRP, KIAA0513, KIDINS220, KIF11, KIF14, KIF15, KIF21A, KIF23, KIF2A, KIF5B, KIFBP, KITLG, KLF5, KLF9, KLHL13, KLHL2, KLHL21, KLHL24, KLHL28, KLHL42, KLHL7, KLHL8, KLHL9, KLK3, KMT2E, KNTC1, KPNA2, KPNA3, KPNA4, KRCC1, KRIT1, KRT13, KRT18, KRT7, KRT81, KRT83, KRT86, KTN1, KYAT3, KYNU, LACTB, LACTB2, LAMP2, LAMTOR3, LANCL1, LARP1B, LARP4, LARP7, LARS1, LCLAT1, LCOR, LDAF1, LEMD3, LEO1, LEP, LETMD1, LGALS3, LGALS8, LIMS1, LMBR1, LMBRD1, LMCD1, LMTK3, LNPK, LPCAT3, LPP, LRBA, LRCH4, LRR1, LRRC58, LRRFIP1, LRRFIP2, LRRN2, LSM5, LTBP4, LTBR, LTN1, LTV1, LUC7L3, LXN, LYAR, LYPD1, LYRM2, LYST, LYZ, LZTFL1, LZTR1, MACF1, MAD1L1, MAD2L1, MAF1, MAFF, MAGED2, MAK16, MAL2, MALT1, MAN2A1, MAN2B2, MAP2K2, MAP2K4, MAP3K1, MAP3K2, MAP3K20, MAP3K8, MAP4K3, MAP4K5, MAPK6, MAPK9, MARCHF6, MASTL, MATR3, MB, MBD4, MBIP, MBNL1, MBNL2, MC4R, MCM10, MCM4, MCM6, MCM7, MCM8, MED23, MED24, MEF2D, MELK, MESP1, METAP2, METTL21A, MFN1, MGA, MGAT4A, MGP, MICA, MICB, MICU2, MIER1, MIF4GD, MIGA1, MINDY1, MIS12, MIX23, MKNK2, MLF1, MLLT10, MMEL1, MMUT, MOB4, MOCS1, MON2, MORC3, MOSPD2, MOSPD3, MPHOSPH10, MPHOSPH9, MPND, MPST, MRE11, MRPL28, MRPL3, MRPL39, MRPL42, MRPL47, MRPL49, MRPL55, MRPS25, MRPS34, MRTFB, MRTO4, MSANTD4, MSH2, MSH3, MSH6, MSMO1, MTBP, MTDH, MTERF1, MTERF3, MTF2, MTFP1, MTHFD2, MTIF2, MTM1, MTMR6, MTMR9, MTPAP, MTPN, MTREX, MTRR, MUC20, MVP, MX1, MXD4, MYB, MYCBP2, MYNN, MYO18A, MYO1B, MYO1C, MYO5A, MYO5B, MYO6, MYOF, NAA15, NAA16, NAA50, NACA, NAE1, NAMPT, NAP1L1, NAPEPLD, NARS1, NAV2, NBEA, NBEAL2, NBN, NCAM2, NCAPG, NCAPG2, NCBP1, NCBP2, NCK1, NCKAP1, NCKAP5, NCKAP5L, NCOA2, NCOA3, NCOA7, NDC80, NDFIP2, NDUFA11, NDUFC2, NEBL, NECAB1, NECTIN2, NEDD1, NEK2, NEMP1, NET1, NETO2, NEU1, NFE2L2, NFE2L3, NFXL1, NHSL3, NIBAN2, NIFK, NIPBL, NKTR, NLRP8, NMD3, NME1-NME2, NME7, NOC3L, NOL11, NOL3, NOL8, NOMO1, NOP58, NPHP3, NPSR1, NQO1, NR2C1, NR5A2, NRCAM, NRDC, NRIP1, NSA2, NT5C2, NT5C3A, NT5DC1, NUCB2, NUDCD3, NUDT18, NUDT21, NUF2, NUP107, NUP153, NUP155, NUP160, NUP35, NUP54, NUSAP1, NUTF2, NXNL2, NXT2, OBI1, OCEL1, OGA, OLFM1, OMA1, OPA1, OPRL1, ORAI3, ORC3, ORC5, ORMDL1, OS9, OSBPL11, OSBPL8, OSBPL9, OSGIN2, OSTC, OTUD6B, OXR1, P2RX2, P2RX4, P2RY2, P4HA1, PABPC1, PACSIN1, PAFAH1B3, PAICS, PAIP2, PAK1IP1, PALB2, PALS1, PAN3, PAOX, PAPOLA, PAPSS1, PAQR3, PAQR7, PARD6A, PBK, PCBD1, PCDH7, PCGF6, PCLAF, PCM1, PCMT1, PCMTD1, PCP4, PCYOX1, PDCD10, PDCD4, PDCL3, PDE4DIP, PDGFA, PDIK1L, PDLIM1, PDS5A, PDS5B, PEPD, PEX11G, PEX16, PGM2, PGM3, PGR, PGRMC1, PHACTR2, PHAX, PHF14, PHF20L1, PHF3, PHIP, PI4K2B, PIAS1, PICALM, PIGA, PIGW, PIK3CA, PIK3CB, PIK3IP1, PIK3R1, PIK3R4, PINK1, PIP5K1C, PJA2, PKIB, PKMYT1, PKN2, PLA2G10, PLCB1, PLCXD3, PLD2, PLEKHA1, PLEKHA5, PLEKHF2, PLIN2, PLK4, PLLP, PLOD2, PLS1, PMAIP1, PMEL, PMS1, PNKD, PNN, PNPLA7, PNPLA8, PNRC2, POC1B, POGLUT3, POLA1, POLE2, POLQ, POLR1F, POLR2B, PON2, POT1, PPAT, PPFIBP1, PPFIBP2, PPHLN1, PPID, PPIG, PPM1A, PPM1B, PPM1K, PPP1CB, PPP1CC, PPP1R12A, PPP1R15B, PPP1R2, PPP2CA, PPP2CB, PPP2R3C, PPP2R5A, PPP2R5C, PPP3CA, PPP4R2, PPP4R3A, PPP4R3B, PPWD1, PREPL, PREX1, PRICKLE1, PRIM1, PRKAA1, PRKAG1, PRKAR1A, PRKCD, PRKCI, PRKDC, PRMT3, PRNP, PRP4K, PRPF18, PRPF38B, PRPF40A, PRPS2, PRR16, PRR5, PRRG2, PRRT3, PRSS23, PRSS8, PSCA, PSIP1, PSMA2, PSMA3, PSMA4, PSMC6, PSMD1, PSMD14, PSME4, PTBP2, PTBP3, PTGES3, PTK6, PTMA, PTMS, PTP4A1, PTPN11, PTPN12, PTPN4, PTPRK, PUM2, PUM3, PURA, PURB, PUS7, PWWP2B, QKI, QPRT, RAB10, RAB11A, RAB22A, RAB23, RAB26, RAB31, RAB33B, RAB3D, RAB3GAP1, RAB5A, RAB6A, RAB8B, RABAC1, RABEP1, RABGAP1, RABGEF1, RABGGTB, RAD17, RAD21, RAD23B, RAD51AP1, RAD51C, RAD54B, RALA, RALGAPA1, RAMP1, RAMP3, RAP1B, RAP1GAP, RAP2A, RAPGEF6, RAPH1, RARS1, RASA1, RASD1, RASGRP1, RB1, RB1CC1, RBBP6, RBBP8, RBKS, RBL1, RBM12, RBM12B, RBM15, RBM17, RBM24, RBM25, RBM34, RBM39, RBM45, RCN2, RDX, RECQL, REEP5, REEP6, RERG, RETREG1, RETREG2, REV1, RFC1, RFC3, RFC4, RFTN1, RGL1, RGS22, RHBDD2, RHOBTB1, RHOBTB3, RHOQ, RHOT1, RIDA, RIF1, RILPL2, RIMS3, RIOK2, RIPK4, RMI1, RNASEH2A, RNASEH2B, RND3, RNF13, RNF138, RNGTT, RNMT, RO60, ROBO1, ROCK1, ROCK2, RORC, RP2, RPAP3, RPE, RPL13, RPL22, RPL28, RPL36, RPL7, RPL9, RPP40, RPRD1A, RPRM, RPS6KA3, RPS6KB1, RRM1, RRM2, RRM2B, RSBN1, RSBN1L, RSRC1, RSRC2, RTCA, RWDD2A, RWDD4, RYBP, RYK, S100A14, S100A9, S100P, S1PR3, SACK1B, SACM1L, SAFB, SAR1B, SAT2, SBNO1, SC5D, SCAF11, SCAMP1, SCAPER, SCFD1, SCN1B, SCNM1, SCNN1A, SCOC, SCYL2, SDAD1, SDCBP, SDK2, SEC24A, SEC62, SEH1L, SELENBP1, SELENOM, SELENOT, SEMA3C, SEMA4A, SENP6, SENP7, SERBP1, SERINC1, SERINC3, SERPINH1, SETD2, SF3B1, SFXN2, SGK1, SGK3, SGO1, SH3BGRL, SH3YL1, SHB, SHOC2, SHTN1, SIGIRR, SIKE1, SIPA1, SIRT1, SIX4, SKIC3, SKP1, SKP2, SLC12A2, SLC16A14, SLC16A3, SLC22A5, SLC25A1, SLC25A24, SLC25A36, SLC25A46, SLC25A51, SLC27A2, SLC29A3, SLC2A1, SLC2A6, SLC30A5, SLC30A7, SLC30A9, SLC35A1, SLC35A2, SLC35A3, SLC35A5, SLC35C1, SLC38A1, SLC38A2, SLC39A3, SLC39A4, SLC39A6, SLC39A8, SLC41A3, SLC4A7, SLC50A1, SLC67A1, SLC6A9, SLC71A1, SLC7A2, SLC9A2, SLF1, SLK, SLMAP, SLTM, SLU7, SLX1B, SMAD5, SMARCA5, SMARCE1, SMC2, SMC3, SMC4, SMG1, SMN1, SNAPC2, SNRK, SNRPB2, SNRPD1, SNTA1, SNX10, SNX13, SNX14, SNX15, SNX2, SNX4, SNX7, SOCS4, SOCS5, SOX9, SP3, SP4, SPAG4, SPAG9, SPAST, SPATA7, SPC25, SPCS3, SPDEF, SPDL1, SPG11, SPIN4, SPINK4, SPINT1, SPOCK1, SPOPL, SPPL2A, SPRED1, SPRY1, SPTLC1, SPTY2D1, SRBD1, SREBF1, SREK1, SRFBP1, SRM, SRP54, SRP72, SRP9, SRPK1, SRPK2, SRPRA, SRSF1, SRSF10, SRSF11, SRSF3, SRSF7, SS18, SSB, SSR1, ST13, ST3GAL1, ST3GAL4, ST8SIA4, STAG1, STAG2, STAM2, STAP2, STAT1, STAT2, STAU2, STC2, STIL, STIP1, STK26, STK3, STRBP, STRN3, STT3B, STXBP3, SUB1, SUCLA2, SUGT1, SULF1, SULT2B1, SUMO1, SUMO2, SUOX, SUPT16H, SUZ12, SYAP1, SYNCRIP, SYNJ1, SYPL1, SYT1, SYTL2, SYTL4, TAB2, TAF1B, TAF2, TAF5, TAF9, TAF9B, TANK, TAOK1, TARS1, TATDN1, TAX1BP1, TBC1D15, TBC1D2, TBC1D23, TBC1D31, TBC1D9, TBK1, TBPL1, TC2N, TCEA1, TCF12, TCP1, TDG, TDP2, TENT2, TENT5A, TENT5B, TFAM, TFB2M, TFPI, TFPT, TFRC, TGFA, TGFB3, TGFBI, THAP12, THBS1, THNSL1, THOC1, THOC2, THUMPD1, TIA1, TIFA, TIMM17B, TIMM8A, TIPARP, TIPIN, TJP1, TJP3, TLE1, TLE2, TLK1, TLK2, TM4SF1, TM9SF3, TMC4, TMED10, TMED5, TMED7, TMEM101, TMEM106B, TMEM120A, TMEM120B, TMEM123, TMEM125, TMEM126B, TMEM135, TMEM140, TMEM150A, TMEM154, TMEM168, TMEM181, TMEM209, TMEM26, TMEM41B, TMEM64, TMEM67, TMEM9, TMEM91, TMPO, TMT1A, TMTC3, TMX1, TNFRSF1A, TNPO1, TNRC6A, TNS3, TOGARAM1, TOM1, TOM1L1, TOM1L2, TOMM20, TOP2A, TOP2B, TOPBP1, TOPORS, TOR1AIP1, TP53INP1, TPD52L1, TPM1, TRA2B, TRAF3IP2, TRAF5, TRAM1, TRAPPC6B, TRAPPC8, TRIM2, TRIM23, TRIM33, TRIM36, TRIM37, TRMT10C, TRMT11, TRNT1, TRUB1, TSC22D1, TSC22D3, TSEN54, TSKU, TSN, TSNAX, TSPAN10, TSPAN12, TSPAN13, TSPAN4, TTC14, TTC3, TTF1, TTF2, TTK, TUBA1A, TUBA3D, TUBD1, TUBGCP5, TUG1, TVP23B, TWF1, TXNDC9, TXNRD1, TYW3, U2AF1, U2SURP, UAP1, UBA3, UBA5, UBA6, UBE2J1, UBE2L6, UBE2N, UBE2Q2, UBE2V2, UBE3A, UBL3, UBLCP1, UBQLN1, UBR2, UBR5, UBXN4, UCHL5, UCP2, UFM1, UFSP2, UGCG, UGDH, UGP2, UHRF1, UPF2, UPF3B, UPK1A, UPK2, UPK3B, UQCRH, USF1, USO1, USP1, USP11, USP14, USP16, USP24, USP32, USP33, USP37, USP38, USP49, USP6, USP8, USP9X, USPL1, UTP11, UTP14C, UTP15, UTP3, VAMP5, VAMP7, VAV3, VBP1, VEZF1, VGLL1, VIRMA, VPS11, VPS26A, VPS35, VPS36, VPS41, VPS4B, VPS50, VPS54, VPS8, VRK1, VRK2, VRK3, VTA1, VWA8, WAC, WAPL, WASHC5, WASL, WBP4, WDFY1, WDHD1, WDR19, WDR25, WDR33, WDR47, WDR75, WDR83, WIPI2, WNT2B, WRN, WSB2, WTAP, WWP1, XPO1, XPO4, XPOT, XRCC2, XRN1, YAP1, YES1, YIPF2, YIPF3, YIPF5, YME1L1, YPEL3, YPEL5, YTHDC1, YTHDF3, YY1, ZBED5, ZBTB11, ZBTB33, ZBTB8A, ZC3H11A, ZC3H14, ZC3H15, ZC3H7A, ZDHHC17, ZDHHC21, ZDHHC23, ZFAND1, ZFC3H1, ZFP1, ZFP30, ZFP36L1, ZFP69B, ZFR, ZFYVE16, ZHX1, ZMAT3, ZMPSTE24, ZMYM1, ZMYM2, ZMYM4, ZMYND11, ZNF106, ZNF12, ZNF121, ZNF14, ZNF143, ZNF146, ZNF148, ZNF17, ZNF184, ZNF189, ZNF195, ZNF20, ZNF22, ZNF227, ZNF23, ZNF24, ZNF248, ZNF25, ZNF254, ZNF26, ZNF260, ZNF277, ZNF280C, ZNF281, ZNF296, ZNF30, ZNF302, ZNF358, ZNF367, ZNF383, ZNF429, ZNF442, ZNF443, ZNF451, ZNF467, ZNF514, ZNF549, ZNF559, ZNF571, ZNF581, ZNF594, ZNF613, ZNF654, ZNF679, ZNF684, ZNF700, ZNF701, ZNF721, ZNF770, ZNF800, ZNF816, ZNF823, ZNF83, ZNF91, ZNG1E, ZNRF2, ZRANB2, ZSCAN2, ZSWIM6, ZUP1, ZWILCH, ZYG11B, ZZZ3
